Paper: PMC7431534
Source: Rummagene, which extracts columns of genes from supplementary tables. Genes are given as human symbols even where the study used another organism, and not in the table's order.

Column: 41598_2020_Article_70887.nxml--Gene_name
Caption: using as template for reverse transcription with random hexamer primers using iScript cDNA synthesis kit**1**  List of primer sequences used in the study primers used for quantitative RT-PCRSM 22aRatSM-α-actinMHCCalponinMyocardinSRFCDKN1ACDKN1BCCND1pCNAPTENc-fosGadd45KLF2KLF3KLF4KLF5KLF15RPLP0
Genes (12): CCND1, CDKN1A, CDKN1B, HLA-C, KLF15, KLF2, KLF3, KLF4, KLF5, PTEN, RPLP0, SRF
